Paper: PMC4486196
Source: Rummagene, which extracts columns of genes from supplementary tables. Genes are given as human symbols even where the study used another organism, and not in the table's order.

Column: mmc1.docx-2-Abbreviation
Caption: Supplementary tables
Genes (12): ANXA4, RGN, CENPF, ALDH1A1, ENO1, HINT1, P4HB, HSPD1, ACY1, PRDX3, HSPA6, SERPINA1

Column: mmc1.docx-4-TAAs_Protein
Caption: Supplementary tables
Genes (9): P4HB, ENO1, HSPA6, IGF2BP2, CENPF, HSPD1, ACY1, ANXA4, RGN
